Gene lists read by software from the paper's tables and supplementary files (Rummagene). Names were converted to human gene symbols, whatever the organism studied; row order is not kept.

Genes (10): CRYAA CRYAB HSPB1 HSPB2 HSPB3 HSPB6 HSPB7 HSPB8 HSPB9 ODF1
Column: 42003_2023_4512_MOESM4_ESM.xlsx-Figure_S9-Figure_S9a
Caption: from the SRA database48,49. Source data for figures can be found in Supplementary Data **1**  Supplementary Data 1

Paper: PMC9887055
